Paper: PMC9478944
Source: Rummagene, which extracts columns of genes from supplementary tables. Genes are given as human symbols even where the study used another organism, and not in the table's order.

Column: Data_Sheet_4.xlsx-Sheet1-human
Caption: Click here for additional data file
Genes (435): TBX1 CACNA1H SULT1E1 PLXNB3 UCP2 LGALS1 GAL3ST3 CNR2 ZFPM2 FCRL3 ADORA1 MAMDC4 BGN B3GALT1 CXCR4 THRSP CAP2 GPX2 CAV2 PLIN4 BBOX1 PCSK9 CLEC17A BTNL9 NOS3 TRIM42 COL5A1 GALC SOX7 MEOX2 SLC28A3 LDB2 PHACTR3 HMCES FGD6 GALNT16 EDA CLEC3B SLC6A7 RASAL1 IL4I1 SPIB P2RX1 NNAT TNFRSF9 FAM3D LPL RETNLB HSPA12A KLHL23 HECW1 SELP COL18A1 EAF2 FASN TSPAN10 NPR1 SGCD AGMO CEACAM20 PTPRR ARHGAP20 WDR86 LOXL3 F13A1 SIX4 GPRC5A BACH2 RERGL ADAMTS15 INSYN2B DBN1 PRRT1B PTGIS CACNA1C CXCL2 ZP3 PLK2 LOXL2 ABCA6 PAX9 GPC3 FRZB NQO1 TMEM59L DYSF FRMPD1 PYGM SRPX RBM24 CD22 CCDC181 ELOVL6 CD8B EFEMP1 COL16A1 FLYWCH2 PRIMA1 NT5DC2 CD79B ASPA HSD17B2 H2AC4 TRARG1 SYT6 FABP1 HOXD8 LIX1 PDZK1IP1 FSD2 HOXD3 TC2N POPDC3 LGALS2 C4BPA SULT1A3 HELZ2 BATF2 COL15A1 SNCG SCN4A RAB7B CDH5 ATP6V0A4 SLC2A7 KCNJ10 FRMD1 RNF144B FBN3 LIN7A CCDC80 CLCNKA PCP4 FBLN2 UPP1 FN1 CDO1 ASNS PIK3AP1 PROM1 GFI1B ADCY5 CEACAM16 POU2AF1 FADS3 AFAP1L1 ADH1C CD93 SCD POMGNT2 BLK DOK3 ATP2C2 CD34 TCF21 GOLGA7B MFGE8 PLA2G3 GP2 ITIH5 MILR1 TCEAL2 GHR AGT HTR4 GBP1 DUT TSPOAP1 RBPMS2 PLIN1 SOX18 LYPD8 XKR5 FCRLA IL21R SHISA8 GSDME ATP1A2 ECRG4 SEMA3D SERPINH1 DPEP1 SLC16A6 CLVS2 VXN IGFBP6 ACKR4 ALAS2 UGT2A3 MRAP2 CPXM1 FAM81A GJB3 NKD1 NCS1 PRDM16 EHD2 SLC17A8 FCAMR EHD3 KLK1 NOL4 ARHGEF15 ALDH1L1 CAV1 NXPH4 CXCL8 WWTR1 BCL2L15 SLC30A10 ADAM12 HSPG2 CA5B TMEM178A PTPRCAP DIO2 NTN5 CCL28 CLDN2 KCNMA1 SLC7A2 SERTAD4 TRAK2 RTN4RL1 TLR9 FHL1 FBXL7 PRRG1 CD180 MLC1 AADAC ADAMTS4 ACKR3 COL5A3 SLC7A8 PACSIN1 KCNS1 SOX8 SFTA2 HOXB9 ITIH4 GLDC ALS2CL PI16 FAM110D P2RY8 LGALS12 DTX1 FAM13C ACE PLXNA4 DDN PDZRN3 HOXD4 AURKC SLIT1 MEF2B UPK1B ACAD11 COL28A1 SLPI FCRL4 SYNC BCAM GATA4 MYO16 AFF2 KIAA2012 IGFBP5 GCSAM TEX35 SFRP4 CLVS1 POU2F3 WTIP ACTA2 TMT1B FAM43B CD209 PILRA ALDOB FABP4 SFXN3 PKP1 POSTN SLC2A4 DCLK1 HSPB7 SYK STRC TGFB3 FRMD5 SEC14L5 IL20RA CLEC1A ACKR2 CLMB RYR3 GFAP MYO1E MMP9 MMP17 RBM3 SLC2A6 ADM DGAT2 IL17REL CHST15 MSRB3 MARK1 AK4 LY86 FMO3 SSTR5 TNFAIP6 PWWP3B GBP2 MASP1 WDR77 ZNF296 MYOCD PLA2G4E APLNR EML1 HCK TFPI KLHL6 TRPC6 BCL6B IL33R UPK3BL2 HSPB6 PCK1 ADAMTS5 CDH13 COL4A2 PXDN PENK CA3 IGFBPL1 CIDEA F2RL2 CDR2 POU2F2 MAPK4 PPARG ARSJ PDLIM3 ZNF385D CLCA4 PSAT1 IGFBP7 G6PC1 PI15 GASK1A ANGPT1 PCK2 TNFRSF13C TMEM252 COL6A3 C9 ITGA7 ADIPOQ IGFBP3 CACNA1G ME1 SNN RAB27B TIMD4 SLC1A3 PLCD3 APOC3 SSX2IP VPREB1 PHGDH COL5A2 TMEM255B CCN3 ITGA5 RASL12 C4BPB PEAK3 KIAA0040 ZNF70 FAM162B TMEM163 C6 PAQR7 IKZF3 IL17B SLC1A4 MXRA7 KLB ADIRF PLEKHA2 DFFB PRR5L HBB C1QTNF7 PID1 SNTB1 C3orf18 PAX5 CSPG4 SNCB GATA2 COL1A1 ITIH3 CFAP54 BTK BPGM SLC60A1 BCAS4 RGS6 COL1A2 RGS13 NOS2 LUM CHST11 IQANK1 XYLT1 SFRP5 COL8A1 COL3A1 EHF SLIT3 MYOM2 NPAS1 FAM167A PHPT1 LAMP3 PALMD NID2 TMEM47 KIAA1614

Column: Data_Sheet_3.xlsx-Sheet1-human
Caption: Click here for additional data file
Genes (523): LRP2BP P2RX3 SCN7A SLC1A5 SLC5A11 PLA2G3 SPTLC3 ACTN2 C2orf72 PDZRN4 SLC16A9 KLF11 BTC AADAC SDK1 MTUS2 CYP4F2 FSCN2 RNF128 PSPH PGM2 CERS4 OLFM4 C2 EREG PPP1R12B ALDOB SEC11C CACNA1E CCSER1 B4GALT6 GCK SLC6A19 ST6GALNAC4 HSP90B1 ADGRG6 MMRN1 IHH LMNTD2 ANO1 ABCB10 KLHL3 SCD LCAT RGMA ZBTB4 MPP2 COLEC11 EMP1 GREM1 KRT18 ACE KIF5C KIAA0408 TMEM86B TK1 STEAP2 ZFAND2A PPP3CA TP53I3 TMED3 CTSL AGXT2 ICA1 KCNIP4 BEST4 MAFB AZGP1 UGCG SLC13A1 ATP5MC1 CCDC170 NUCB2 NDRG1 CGREF1 FBXW10B NRXN1 HABP2 WIPI1 EEF1A2 SIRAL1 GAS6 ANKH CALHM6 LGR5 NTN1 PRKG1 IL18 AGR2 DUT GGT5 ENPEP MLC1 FHOD3 KCNH6 RNF157 NYAP1 AHNAK TMEM229B CA12 SORL1 CCK PDE3A PTPRR BMP8B FABP3 C9 SLC17A9 BCAT1 PDK4 ABCG2 PDIA6 URAD SLC41A2 GPAM PARP15 NCEH1 GLRX RBP4 PSD GABRA4 ST6GALNAC5 FLVCR1 AQP10 GPM6A PPBP LRP8 STC2 KCNIP2 DST SLC7A5 SLC6A4 CHRM2 F2RL1 ACOT7 BATF2 MRPS12 CXCL13 SHF RANGRF DSPP TXNDC5 TDRP SLC60A1 VNN1 GUCA2B PLA2G7 ABCC5 TPPP F7 PRSS56 OASL UPP1 IQANK1 KSR1 SHCBP1 GALC BCL2L15 LYPD6 VAT1L CERS6 C1orf115 SDK2 BMP3 MICU3 TRPM5 MS4A10 APC GPRIN3 PTPRD CLDN2 ENPP7 PDZD2 CNNM1 NAALADL1 SAPCD2 CXCL2 LBH TBX3 APBB3 PHOX2B DUSP1 NOXO1 PLD1 GDA FLVCR2 TP53INP2 KMO SLC5A12 PANK1 AFMID CPM C1RL HBB DSC1 SRM RNF144B BLVRB CCDC87 STARD5 SDR16C5 LBP MUC13 MYOCD BCAP29 SOSTDC1 LMOD1 SST LRP5 SMIM5 PROX1 MAMDC2 CDC42EP5 REG3G ME1 DAB2 PRDX4 SGPP1 MVK HSD17B2 TSPAN33 CCR10 ISG15 CFB SDF2L1 TMEM135 KANK4 SEPTIN12 SYT4 CKAP4 FOXP2 CPNE2 MYH11 IRAK2 TNS1 FAM131B CELSR3 TRPM6 C4BPB POC1A SUCO CAT PIGR EDN3 SYNPO2 CA13 TM7SF2 DERL3 CCL28 REEP1 ELAVL4 PIMREG CSRP2 MMP9 ARHGAP8 TMEM37 CACNA1D NOS2 IL1A TARS3 XDH TMEM252 ARHGEF9 COL4A3 CTIF PHLPP2 SYTL1 MYLK A1CF PMM1 SLC15A2 CYP51A1 AGMO ADAMTS19 SYT1 ENPP3 AURKA SLC6A14 PNCK DBI ABCA1 ABTB2 SDR9C7 AKAP19 SBSN SOWAHB MAPK10 ABCB1 SLC26A3 IRS2 NDRG4 ARG2 EVA1A SMPX ENPP6 ACOT12 PPARG MGST3 CHAT FRMD4B SEMA5A RETNLB MAP3K15 ACAD11 RASD2 F13B ARHGAP18 RNF152 ASS1 ASAH2 PDIA4 TET3 HTR1D ABCG5 F11 EPHA7 ABHD2 SLC1A4 CKS2 AVPI1 FBXO32 RAI14 HOXC5 ADGRB1 NOX4 GK PI4K2B ILDR2 SLC6A6 HIGD1A SETD4 SGPL1 G6PC1 SLC37A2 EPG5 HIF3A CLCNKA RUMY1 WIPF3 TMEM54 TSPAN1 ANGPTL7 OTOP3 PPP1R3G SIL1 MYZAP PYCR1 ATP1B3 PPP1R1B SPINK4 GFRA3 CBLIF PCK2 SYT2 PGCKA1 A4GNT PCSK4 MTCL2 OTOP2 EBP MGAM2 CD320 LGALS3BP PRR15 L1CAM KIF1A KLF6 IDI1 SLC5A9 CBLN2 ANGPTL4 DPEP1 LYST APOE SLC26A6 HHIP LRFN3 SLC25A21 LSS BACE2 PSME2 LTB ABCG8 ACAT2 FRMD1 NEFL ZNF462 ZSWIM5 ASPA SPHK1 DDR2 KIAA1191 SEC24D PGM5 ABCC2 NPC1L1 RELN GPX2 LAMC2 HSD17B6 PPP1R1A GGT7 TNFSF13B SP5 NKAIN3 SLC39A4 ACVR2B NSG2 POU2AF1 SCN8A HOPX RIMKLB EMC9 CHL1 APOB SLC5A4 FASN LYPD8 TUBB2B FCN2 GPR180 VPS13D FNDC1 TCN1 CRELD2 RNF144A ECI2 RBBP8NL GPRC5A SLC22A13 GDPD1 ADGRD1 DIO1 H2AC11 RFLNB PDE1A GPRC5B TMEM65 ARHGEF19 VEGFD ZBTB16 FBXL4 DNAH1 SLC7A8 DKK2 KLF4 MME TYRO3 GAB1 MALRD1 TYW1 DGKG SLC11A2 PCK1 IFITM1 PLIN2 AQP7 SOX13 IL33R TMEM72 MEGF10 CHD5 BRAF MANF SPATA1 CLHC1 NEDD4 HPGD CCL26 SPINK1 FAM234B PARM1 CPNE8 CCL19 PIP5K1B ZDHHC2 ATP1A3 SPC24 BCL2L11 SRCIN1 XK MEP1A RGS13 LGALSL FLNC RDH16 SELENOP KCNMB1 MZB1 DNER LCT PPIB TFR2 C4A EAF2 IMPDH1 TRAPPC6A OLFML2B ALAS2 ENPP2 LAMA3 ANKRD9 MYLIP TNFSF13 GAL GNAO1 KCNJ16 HES4 CACNA1H RGS5 SCUBE1 PAPSS2 FMO1 SLC28A1 KCNK1 GJC2 PGP AK1 WDR93 FKBP11 GAS1 CYP2W1 NPTX1

Column: Data_Sheet_2.xlsx-Sheet1-Gene_name
Caption: Click here for additional data file
Genes (150): FGL1 INF2 GGT1 AGMO ZDHHC18 HSD17B6 F12 BCAP29 ME1 COL17A1 HPGD RDH16 AHCYL2 ENPP3 ABHD3 GPRC5A APOBEC1 F2RL1 SLC22A4 PTPRD ADAMTS19 ASS1 DDC LIPE CD209 PHYHIPL AADAC S100A6 AQP8 PTPRR COXFA4L2 XK PHLPP2 DGAT2 ABCG2 AKR1C1 LAMA3 EFNA3 SLC5A4 NOS2 EMP1 PMM1 GDA LGR5 AQP7 ENTPD5 GZMB RNF128 FOLR1 SFRP2 DPEP1 ARHGEF19 H2AC11 ACOT12 STOM NANOS1 IHH FRMD1 SLC5A9 TMEM139 HSD17B2 CERS6 DSC1 ADGRB1 CAT HEBP1 CYP2W1 SGK1 GALC AQP10 UGDH PCK2 ADGRG6 FBP1 TRH PCK1 GRIA4 HBB ABHD2 UPP1 CYP27A1 NRXN1 SLC16A9 HTR1D OASL ABHD4 TMEM135 APOA1 ADTRP GBP2 UNC5B FA2H PC ACSL3 PPP1R1A LRRC17 EDN3 RAB30 STYK1 PIP5K1B SCARB1 FCER2 ANGPTL4 CLCA4 SOCS3 ASPA ANXA13 SLC5A12 PDK4 SDR16C5 KLF4 EREG CA12 DNAH1 LPL RFLNB ALDOB CDA CSTA METTL17 VNN1 OTOP3 SEMA3E SYT2 CXCL2 TM4SF4 FAM131C EPHX2 SRPX2 BBOX1 CYP2S1 AHNAK GPD1 APOB MMP9 GZMA SCD UCP3 GATM SLC39A4 SLC7A8 SLC46A1 ABCC2 TMEM117 BCO1 SULT1B1 IGSF10 DUSP18 ACAD11 SLC4A4

Column: fnut-09-894640.nxml--Unnamed_4
Caption: made, only 25 DE genes were common to all segments of the small intestine (**Table 1**)  DE genes in common to all small intestinal sections between the FF and Mal groupsENSSSCG00000035347ENSSSCG00000031367ENSSSCG00000009213ENSSSCG00000007978ACAD11AGMOALDOBASPACXCL2*CYP3A39DPEP1*FRMD1GALCGPRC5AHBBHSD17B2ME1*MMP9NOS2PCK1*PCK2PTPRRSCD*SLC7A8UPP1
Genes (15): GALC ACAD11 AGMO MMP9 NOS2 ALDOB UPP1 FRMD1 PTPRR SLC7A8 PCK2 GPRC5A HSD17B2 HBB ASPA
